Gene lists read by software from the paper's tables and supplementary files (Rummagene). Names were converted to human gene symbols, whatever the organism studied; row order is not kept.

Genes (512): PTPRQ, KLF5, SLC12A5, UTS2, KLK3, KCNMA1, SERP1, HTR3D, NUPR1, ARHGEF2, GSK3B, RORC, UPK2, SUPT6H, CHST10, NIPAL3, SSH1, EEF1A2, OGT, CDC5L, PTPN11, APOA5, ACSL1, GATA1, RPSA, FEZ1, S100A10, BUD23, FZD7, PSMB9, ALPL, GJA1, NKX2-1, DRD4, TNFSF4, B4GALT3, ECSCR, WEE2, SERPINI1, EZH2, GNGT1, TPGS2, NSMF, ADAMTS12, IDO2, SRF, GRHL2, HNRNPK, EDIL3, SERPINC1, CHAMP1, EFHD1, MDFI, PIN4, GJA5, TK1, H1-2, INPP5K, TNC, MVB12A, AJUBA, CTNNB1, WFS1, ADNP2, MFF, HIPK3, RAPGEF6, CD247, SERINC4, UBE4B, PXK, PSMD2, UNC13D, PPP3CB, IL17RD, CCDC40, CAB39, ACAT1, GFI1, CLDN15, CARMIL2, LAMA1, CCL19, BRMS1, RRN3, CLSPN, MCRS1, GAS6, DERL3, OR14A2, CCNK, RABGAP1, GNB3, CCT8L2, CDKN1B, HLA-DRB1, APEX2, HSPA2, ACVR1, MCEE, ROCK2, MLIP, CIB1, M1AP, DMAC2L, RNMT, PROS1, DDX53, CYB5R2, CCR7, PIGZ, RRM1, MYOCD, NPTN, EXOSC8, FGFR3, MAGED1, KCNN1, BTBD18, MRGPRX2, PF4V1, TERF1, OAS1, IFNB1, SEC22B, KL, IFNA7, ITGA3, TLR9, BIRC7, B3GNT3, LCE1F, PARP3, HDAC6, EIF4EBP1, FPR2, MORF4L2, GPHN, DENND1B, CEP97, MITF, STBD1, NPFFR2, AK3, RCC2, AP3D1, LARP1, SKA3, RASA3, IFNK, ACKR3, PTK7, BUB1B, MATN1, H2BC11, RBPJ, MT3, DLG1, SPTBN5, DSCAM, CPTP, OPA1, EPS8L1, UBE2E1, CEBPA, P3H2, PRICKLE1, SLIT3, NHERF1, GABRA6, CSK, SOCS3, ANXA7, MED26, PROX1, AKAP5, CALM2, VCP, APOB, NOL3, FCN2, NDRG4, LGR4, RAD51, AMZ2, UGCG, DAB2IP, AAK1, ASIC2, CRBN, CRHBP, FTCD, FCGR1A, PLXNB2, AGTR1, CTBP2, MYH6, PTN, GREM2, SLC23A2, PSMD7, GDF7, RNF34, RMND1, SP100, PDC, ATP7B, CDK1, KCND1, MID1, EID1, ADM, ABCC8, PAXX, PDCD5, OR2V1, BATF, NPPC, SHROOM2, RGN, PAIP1, SLC4A1, NECAB3, FGF4, WNK3, MAP4, PPM1F, KCNIP4, SFRP5, CORO2B, TNFRSF11A, MED14, FFAR2, AXIN1, SLC7A11, BTK, NRIP1, STOML2, RPS6, DMGDH, OR5P3, SPART, RIPK1, ITGA5, CEP43, DMXL2, CCR2, RUNX1, ARSG, MDC1, SCD5, VSTM5, ITPR3, HTR2B, COL16A1, NSD2, KCNIP1, CCL21, RDH10, TP53, UGT3A1, MAP2K2, CENPE, RASA4, H1-8, GSK3A, TCEAL6, AGER, SLC9A3, MSI1, FGD3, FBXO7, SOS2, LCLAT1, CEBPB, FASLG, PLCD3, ZNRF4, CHD3, CPEB2, PIWIL4, TLR5, CHRNA3, EPC1, PLSCR1, DNAAF11, RENBP, PLAC1, PRKG1, RPS27A, GRIK3, PRPF18, ATP10A, ADAMTS1, CD2AP, HLA-DPA1, GATA6, MAP1A, PIK3CB, MAP4K2, SLCO1B3, XIRP1, PPP2CA, IBTK, MGMT, RERE, RHOB, UBD, IFNA10, CGAS, NKIRAS2, GPRC5C, DYNC2H1, TSPAN13, TTLL5, ATAT1, CACNG6, ERCC2, ACVR2A, RGS4, TYW1, VTI1A, SUMO1, DDX11, LRFN1, RAMP2, GREM1, TUBGCP3, DLGAP2, SLBP, MRPS34, CNTF, NPFF, ARHGAP20, DNAJC13, PKLR, NDUFS7, GNAS, UBL5, SOX4, CSF1R, PROC, EPHB2, VASP, RFX2, WNT5A, GNG7, GPR37, KLF10, NUP93, VPS36, FLOT1, MAP3K1, ARHGAP15, USF1, ZAP70, CSPG4, PSMB1, COPB2, RAB3GAP1, MAPKAPK2, P2RY2, ABI1, UBA1, MED1, GPM6A, TAOK3, GATA2, JAG2, GAL3ST4, SYT3, CTSK, VIP, IL1R1, SREBF1, VPS35, RNF4, BMP10, BCL11A, ALMS1, NHLRC1, GLI2, GGPS1, CTNND2, SLC22A10, HIF1A, SH3BP4, EDN3, TRDN, PSMA7, SYT8, FAP, FOXN4, XIAP, H2BC9, MAPK8IP1, FOXO1, NKX6-1, CHD7, SYF2, TUBD1, FUNDC1, STX16, TLR7, ZNF565, LARS2, UBE2N, AIP, OPRPN, HSPA1B, ACVR1C, EP300, THEMIS2, RPS27L, MGST1, AGPAT4, ZNF703, ZC3H3, ABHD12, NR3C1, SRD5A2, MMP14, BORCS8, ZSWIM6, SYNGR3, APAF1, TAF6, UBE2B, CUBN, CARNS1, COL3A1, STX4, LMF1, TLE3, KCNQ3, SOCS7, RBFOX2, NRP1, TMEM252, OR2W3, PHOSPHO2, TRIM24, AURKA, MTSS1, DVL3, NAIP, GPR37L1, LTA, PDE2A, DMRT1, BCAT1, OR51B5, CXCL12, GM2A, TDG, HMGB2, ATP6V1C2, SCRN1, DNAAF1, SCARB1, OR14A16, ARFGEF1, RPS3, MYO15A, SLC43A2, PLP2, NPAS4, DRAXIN, PDE4C, STMP1, NDEL1, COPS5, PTPRA, AKAP1, RRP1B, KDR, OR7C1, GMPS, TNIP3, CAMK2N2, RAB29, ZNF496, OR2G2, SLC39A5, RPS19, TBC1D30, TREX1, CD44, NCAPD3, DLAT, FGF8, TRIM71, RASSF2, ERO1B, GUCY2F, FN1, GNG4, EXD1, PIGS, ZNF8, JTB, SOD2, NEU2, TMEM37, APP, AKR1C3, ZNF30, FLT3, SNX5, ALK, IGF1, JAK2
Column: pone.0200003.s006.txt--Unnamed_318

Genes (513): ADGRG1, TRPV4, LATS1, MUC3A, MAP4, NDFIP2, ZBTB49, AUNIP, RIGI, BCL6, RPL10, NDC1, MAPKAPK5, GABRA1, HSPH1, TRAF7, SLC28A2, TAT, CRHR2, HSH2D, APOH, F2RL2, OSBPL5, KCNQ1, CUL3, CA2, WDR43, PPP1R1B, KAT5, CST8, H2AC13, SERPINB7, CGN, PTEN, TSPO, COQ8A, CLIC1, RPS27, UBE2L3, INHBB, RNF114, HOXD9, VPS13C, NDE1, RNF13, IL6ST, TSNARE1, BABAM2, TRPC4, LRTOMT, CHSY3, TAB2, C1QB, MYH9, PSMD3, XRCC5, CFI, SUPV3L1, SMARCB1, AGO4, SLC4A7, CUL4B, PHB2, TGFB1, NPNT, SEMA4G, ZNF212, PIK3CD, FGF17, BCL2, NPTN, RPL35, CRYAB, ROCK2, URI1, NTN4, CHRNA7, ADRA2B, F2RL1, GRIP1, H4C16, ZPR1, EEF2K, CIB1, NLRP12, GABRR2, PPIF, ATP6V1E1, VAMP4, GPR21, NRG1, DRD4, ZBTB16, NEU2, IL13RA2, PURB, PICALM, PTGS2, UROS, UBE2B, BAIAP2, MASP1, NOG, RTP3, ATP7A, PPP1R13B, SLC13A4, MAP3K5, H3C15, CD40LG, XYLB, SSH1, PGS1, GBP4, FZD8, COPS4, PNMA3, ARPC1B, CHRD, ADA, GLRA1, SLC9A5, HLA-DRB1, TEK, NDN, PRKG2, FABP6, HMGN1, MRPS30, EEA1, KIF5A, PLA2G1B, NRL, UBC, SRC, DAXX, MLH1, CD320, FIS1, EDA, ARHGEF1, DNAAF2, ATP6V1C2, OR2A4, CNOT8, NR2F1, ST14, CHMP1B, USP17L2, PHLDA1, TIMM17B, IL9R, ANAPC10, SEMA6B, ADM, PTPRM, ERAP1, VWC2, TAMM41, NR1D1, CASP9, GNG3, GBX2, OR2C3, TLX3, NEK8, RAMP1, ARL2, OR5AU1, SETSIP, BRAP, CENPF, ATG5, PTGER4, LRP8, SYNJ2BP, NR2F6, EZR, IBTK, NPLOC4, ARID2, ABCB11, KDR, MIB1, GLUD1, EDN2, ZWINT, NTRK2, PGAP3, BEST1, AGRP, HHIP, PRKD3, SLC25A33, CR1, ARL13B, FGF8, MUC1, TNMD, HTRA2, ERCC2, CDO1, CHPT1, LATS2, CCR2, BAZ1B, TUBA1A, SLC7A4, ITGB1, TRABD2A, PLAU, CYP11A1, AP1M2, IFT20, PLN, PTBP1, SBDS, TBC1D4, KMT2A, GLO1, PDE4B, KCNB1, PROM1, MAP1LC3C, PSMD10, ATP4A, ACVR1, CDK1, FOXJ1, SHC1, SNX12, CCN6, GABRA4, MAD2L1, SUFU, DVL1, CSF2RA, A2M, FMR1, OR11G2, ARPC2, SLC8A1, ZNF638, LEP, SCD5, GAS2L2, SNX33, RGS14, FNIP1, LPAR3, CEP85L, SYT2, IL1R2, STAT3, ACVR1C, RPS23, SYVN1, ENPP3, EDN1, SP1, CPT1C, GDI2, CYBB, CORO1A, MBOAT2, KDM2A, MAML2, MYH7, MCFD2, ATP6V0B, RC3H1, MARVELD2, DOK5, PMEL, VIP, KRAS, DLG2, ESX1, GRB2, SLC37A4, CHPF, OR10G2, LDLRAP1, RBFOX3, GGT6, USP28, SREBF2, CRISP1, KCNE3, ADAM15, FRAS1, RET, APC, LGMN, XCL1, NOP58, KCNJ12, ITGA2, VEGFB, MARK2, SLCO1A2, TMEM88, FRY, ABCB6, PCM1, SPIDR, MTUS1, VPS13A, TRPV2, SEC24C, SCN2B, F2R, HRAS, PKLR, UBOX5, CAPZA3, ARF1, ATG7, HIC1, BIRC5, STAT5B, NOS1, EDNRA, CARM1, PSRC1, ARC, SOX1, LRRK2, NR4A3, CHN1, ITPR1, EPCAM, PHLDB1, CDKL2, UBE2I, PYDC1, WNT7B, FXYD1, POU2F3, WDR81, PKNOX1, ANAPC16, GABRA2, PPAT, LEFTY1, RPL24, PIEZO1, OR2B6, KAT2B, SMO, PPARG, FKBP15, PIK3CB, CASK, HLA-A, SPON2, PLA2G2F, BMPR2, SYT9, ZFYVE1, PHOX2A, FOS, GLRX2, ULK1, RBFA, MAG, CCL5, H3-4, GPR149, LIM2, HSD17B3, RGS9, PHYHD1, ACE, EPS8, MFN2, STAR, BSX, KMT5B, HTR1A, CHEK1, TPCN1, SLC25A4, DBNDD2, LRP5, TNFSF10, ATP1B1, GINS1, ASNS, TUBGCP2, SHTN1, PSMB5, USP3, CHST6, NTRK1, RNF38, ADM2, GPR161, SPO11, CLNS1A, MAP4K2, PKNOX2, SOX4, DHX40, ANGPT4, TNFSF15, ANXA6, ARSB, OR10AG1, USF1, CREB3L2, GDPD2, CRLF3, IRF7, CTNNAL1, PCK1, MAP3K9, SMURF2, CD38, COX6C, CEP63, TRIM72, DCK, NMNAT2, SIX2, BBS12, TOE1, TYR, C5AR2, SLC25A22, DRAXIN, TBC1D20, SGPP2, VPS9D1, GRIN2A, NLRP5, RPL36A, AXL, CAB39, SPOCK1, IL12B, SASH1, ATXN10, SETD2, CBLN2, EPHA4, FBXW8, RPS20, PADI2, ROBO2, SPG11, EPHA7, IFNA8, MYBL2, MFN1, FSCN2, COA1, MARCKS, DKC1, PABPC1, TP53, SH2D3C, WFDC10A, DEFB118, GATA3, CLU, PLEKHF1, MYRIP, DCD, JAG1, POU4F1, PKP3, ALYREF, GALNT15, NPY2R, MAPK9, GDA, GLCE, MED20, RAB9B, PLAUR, EZH2, BIRC6, PTPN22, GCC1, PHGDH, ST8SIA1, SEMA4C, DNAJC2, KCNK4, P3H1, ZNF551, PPP3CC, RGS1, NEUROD1, PSMB7, PSMB10, DRD5, AKT1, GABRP, IDO2, GHR, JAK1, AATF, SPINK13, FGF16, BCL10, GSTM4, FGFRL1, GATA4, NDRG4, DLX4, CD44
Column: pone.0200003.s006.txt--Unnamed_319

Genes (517): TRPV2, RPL23, TMEM102, GRID2, KCNJ11, NF1, TSPAN32, ANO1, RIPPLY3, ATG10, KCNK13, SLC11A1, CERS1, TKFC, MXD1, GABRA1, CD244, SCUBE3, CST9L, SOCS2, PKD2, YEATS4, SGK1, KCNN1, MIS12, DOLPP1, RAB24, CTSG, GAL, IGSF11, MARVELD3, ADIPOR2, ATP1B1, VAMP2, PKD1, PLEKHM2, CDC50A, CAMK1, GLRA2, DVL2, CHST12, FBXO45, NRG1, JUN, CCL2, SH3BGRL3, ADAM9, CISD1, NUP85, ATP1A1, COL8A1, NTSR1, H3C1, MSL2, TPX2, LXN, EGLN2, KLC2, CHRM2, PCK2, DHFR, XBP1, SST, CTNNB1, CETP, RAD51D, KRT6B, EYA4, NF2, HIF1A, OSBP2, SGCA, LGALS9, MED12, CTDSPL2, RPH3AL, SNTB2, BCL9, CCM2, TMEFF2, SPC25, CHRNA2, TSPY3, GAPDH, CSF3, AP3D1, KCNN3, H3C2, MAPK8IP1, MSR1, TBPL1, VPS35, WARS1, ARHGEF7, CA9, CLIC3, CLIP2, SH2D3C, RBKS, CRMP1, SEC11A, LRRC4C, PMAIP1, WNT5A, PSMD7, RTN4R, DYNLL2, PELP1, APOBEC4, RTN4RL2, EIF2AK2, GDF9, PLPP4, GTF2H2C, SRR, COX4I1, RPLP1, SNAI2, MAPK1, TARBP2, SCRN1, KDM6B, OXT, ULK2, BCL2A1, SPAG16, MRTFA, HIPK3, FZR1, BBC3, TSSK2, ERAP1, ABRAXAS1, NCK1, SLC5A9, TAS2R50, CPO, CHPT1, CDH3, TIMM13, PRDM14, OLIG2, CREBBP, CUL3, RACK1, WDR6, STXBP5, HMOX1, SLC37A3, ABCG5, CHRNA7, UPB1, HGF, SOD1, CCM2L, NME1, PTPN6, SIRT2, TSC2, CHST2, EP300, DDR2, ATXN2L, TFPI2, AURKB, CDKN1B, TPCN1, NME5, STX11, NEDD4, SLC25A6, DUOXA1, KDM1A, CTDSP2, SPP1, B4GALNT2, SEMA4F, RPA1, DNM1, SP3, TYROBP, SEC24B, PSMB6, IFNK, APCS, PPP1R37, HTR2B, SRC, TEC, TIMP4, UBA52, TREX1, CNR1, HSP90AA1, ATP23, PRUNE1, CBFA2T3, CD47, LYN, NKX2-5, ATOH1, OPA1, UFL1, HMGB1, RNGTT, SNF8, PIWIL3, SNRNP70, AKAP13, CSN2, MDH1, NIPBL, SCN9A, PRIM2, SLC6A15, SGSM2, STMN4, CYP7A1, FER, MAGEC2, CACNA1B, MDFI, SCN4A, LMNA, NLRP12, PEA15, DEFB135, PROP1, KRT4, KLHL20, NRXN1, WDR81, HARBI1, MLXIPL, RRAGA, CXCL1, TMEM120B, GLRX2, TFAP2C, KMT2E, RAB23, ZNF154, CNN3, ILF3, IRAK3, ADH4, LCP1, TMSB4Y, SLC44A5, MUC4, WNT7A, PKIG, HAVCR2, PALM, TRIM32, WEE2, FZD8, RNF8, SLC25A32, PTK7, PIP5K1C, PSMD13, KIF5A, PSMD4, HSPB1, GIP, LRRC59, TIRAP, GRM4, MAP3K8, EEF1A1, XDH, ICAM1, INS, CREB1, CHAD, OR5I1, HASPIN, P4HA1, PCDH8, SCFD1, NKX6-3, ATP1A4, F2RL1, EXOSC9, HSPA9, NMI, ALS2, TRAF3, SMAD1, PCIF1, WASHC5, CHRAC1, GRIA3, E2F1, MPO, COBL, ELK1, POR, GPR65, LPL, PABPN1, TOM1L2, PPP2R3C, PEX14, SDF4, KRT39, CHRNB3, TCAF2, SLC1A3, NSMF, PADI1, MOB4, NTRK1, IFNL1, NFASC, ECRG4, UBA6, SHMT1, STX8, GPAM, CITED2, KLK12, SRF, MGARP, GRID1, CDK1, TRIM65, B4GALT7, USP19, HABP4, USP33, NTRK2, BAAT, RYR2, WIPF1, HPN, FKBP4, PAF1, CXCL12, GPX8, ANAPC15, SMARCA4, ATP5MG, IL33R, CCL13, VN1R3, GABRE, SOX10, MTREX, RAD51B, PLPPR4, CAMK2D, CUL7, CLIP3, PF4, GNG4, PGLYRP1, STXBP4, TSC1, GSTO1, PEX2, UTP14C, LINGO1, ACTN4, RANBP9, GPAA1, PANK4, HMGN5, FN1, SLC7A14, HMGA2, MYB, CYP11B2, SLC25A29, NECTIN2, ZNF207, NLGN1, ATG2B, GAD2, GRIK2, OR5J2, SYT3, CSTF2, PRKCB, NOS1AP, TNFRSF11A, PPP3CA, TNFRSF19, STC1, PIK3R4, PLA2G4A, LASP1, RAB25, TMEM86B, RPL10L, OR4K17, OR5V1, HMGB3, VAV3, FOXO4, ZNF219, CNGA1, THRA, HLA-E, ALDH1B1, PRKDC, CD207, TMOD2, LILRB2, CACNA1D, TDRKH, PROZ, CRH, POFUT3, G6PC2, ITPK1, TMEM33, PTP4A1, MAP3K3, FGF22, FASLG, WDR1, PARP1, HPRT1, ENC1, PLK5, ATP1A2, RGS2, CRIPT, HTR2C, MED16, PLD1, SRGAP1, VIRMA, PPP2R1A, SRP54, CCL8, SYNGAP1, SLC7A8, AFF2, PCID2, VAV2, GOLGA2, TEKT2, SRI, RAB3A, P2RY2, RPTOR, PSEN1, MAPKAPK3, NGEF, NDFIP1, DLX6, NDST2, CALB1, HELQ, HSD17B10, EPHA4, TAPBPL, CRHR1, CCNA1, TRIM17, MAP3K5, LMF1, COMT, LIG4, TOMM40, CDH1, ADCY6, FOXO1, GREM1, FYN, PRKAR1A, SLC26A4, COX20, SCARF1, IFNA10, LY96, AOPEP, LEO1, NYAP2, BRCA1, GJA1, PIP, CA8, POLR2M, PRKX, NUP214, NTRK3, RAB11FIP5, KCNC4, DBI, PRICKLE1, C8A, FAM3D, NME6, RPL22, RAP2A, ZEB1, SPTLC3, CAPN8, PSMD6, RFC1, GNPTG, HLA-A, HDAC5, NDUFA10, PIK3CA, TRAK1, OR10H3, ZNF616, PDZD7, TYMS, RASA4, RPS21, CSF2RB
Column: pone.0200003.s006.txt--Unnamed_320

Genes (514): GRIN2A, FGA, ERMN, OGT, ZNF580, CFHR5, DGKI, DEDD, GJC1, RXYLT1, OR4A16, SOX8, EIF4G2, GBP1, KCNMB3, CDK16, NOD2, CUX1, SYNJ1, GRIP1, SAMTOR, AQP1, RARB, CAND1, UVRAG, CSRP3, ADCYAP1R1, UCHL1, UBE2J2, NKX3-1, NOS2, SEMA4A, SHOX2, ADAMTSL1, C2CD4D, FERMT2, ATG5, PRKCB, SMC2, PHB2, ACTR2, HBEGF, RAB11A, CSTA, TRAF2, ITGA5, PIAS3, LPIN3, RB1, PRMT2, SLC1A5, BNC2, FOXP1, DVL3, GLA, GATA3, KLHL34, RHOA, SYNGR4, CIRBP, TRIM32, ADRA1A, FKBP4, PLXND1, SLC23A1, ABCB7, SELE, ZNHIT6, TP53, MFF, BMI1, POLR3F, NT5C3B, HOXD4, GAL, CARM1, AP1S2, PHF2, PLK5, IGF2BP3, CEP57, ICAM1, SNX10, EBF3, POFUT3, OR10D3, PSMA8, PRICKLE1, IFNA14, ERCC1, BIRC7, MYBBP1A, CNP, CLIP3, STAT5B, RELA, KCNA5, MCL1, ZDHHC21, FBXL12, ISLR, TOMM40, PIP4K2C, IFT140, GLI2, FHL2, AHI1, CD14, ATP2A3, SLC6A5, CIB1, TRIM26, ATP6V1G1, PPARGC1A, HBP1, DGKB, RPA1, FZD2, STK25, ARID5B, ZFYVE9, ADD2, BRSK2, CDK4, ESYT3, RELT, PAX6, PAX8, MRPS35, MIS18A, SH3GLB1, HSD17B7, FYTTD1, SLC1A4, DDIT3, OXSM, GATA6, MTOR, H4C8, G6PD, KCNK6, SSBP3, CTSH, RAB21, RALA, NFIB, PITPNM1, TEKT4, FGF8, PSRC1, ACAA2, KRTAP4-1, ECT2, A1BG, RNF112, SEMA6C, OXR1, ING2, CCIN, GADD45A, ACADM, SNCA, FAS, ATP5MGL, TP63, UBA52, MTR, MAPK7, PCDHA5, TPR, SNRPC, USP3, GPR4, THOC5, COQ2, SLC36A2, AGTR2, CHRNA10, RANGAP1, PPARD, MARVELD3, SRC, KLHL7, CD79A, CCT6B, SLC27A3, GRID2, GBA1, HUWE1, WNT11, PPP2R3B, TLR9, CREB3L2, HAUS1, RPS23, RAD51, CDA, PGLYRP3, PRDM7, PLA2G10, FMN1, HAX1, SORBS1, LLGL2, VAMP2, SYT16, NLGN3, TGFB1, FZD5, PTGER4, SPP1, RFLNB, MED4, COX6C, CIT, DOCK11, FADD, SSH2, PICK1, NLRP1, TBC1D21, P4HB, GRM7, PTPA, RHOH, JUNB, ARHGEF6, DHX30, DGKD, OR12D1, IL1A, EDNRB, IKBKG, CDKN1B, AP4M1, ERBB4, PGM2, NEGR1, GRIK2, PNPLA2, FFAR1, RHCG, TEC, NRDC, VASP, STON2, SEMA5B, LCN1, TCF7L2, YAP1, C1QTNF3, SLC25A40, INTS12, PDE4D, BOD1L2, SIRT6, NANOS2, CATSPERB, NCS1, KGD4, CNOT11, CD276, AKIRIN2, RAET1L, APBB1IP, ADAMTS19, ID2, SLC25A11, ATAD1, INPP5J, DTX4, SPTBN4, GJA1, SATB2, DMRT1, NUBP2, WASF3, GAL3ST2, PCBP2, MCRS1, SFI1, BCL2, RNF8, CENPM, QTRT2, RPLP1, PDK1, PRDM1, ADAM9, UBE2Q1, PSMD10, TAF9, IL26, IRF5, TFPI, KCNJ1, NSDHL, IRF8, ALAS1, MRPL48, QSOX1, HCN3, MRPS2, SLC12A1, OR2B2, GNG5, CDH7, H3C3, MAP4K2, AGAP2, OR2T29, ELANE, ETV2, SRPK1, NPHP3, BMP2, NLRP3, C5, NPFF, RGS14, TNFRSF10A, USP38, CD40, PKD2L2, NDEL1, REEP1, MID1IP1, ALDH2, NPC1, RGPD1, AK2, MARK2, SIN3A, VKORC1, MAPK3, MRPL50, NPM1, PTH, PI4KB, VAMP3, TBX20, TNFRSF6B, ANXA3, PRKCZ, SKP1, RMND1, CLCA2, HDAC5, DLG1, POSTN, CD53, KISS1R, BARHL2, GMFB, HNRNPK, DDX5, NUP155, KCNJ13, CXCR4, C1orf210, AVEN, PINK1, ACMSD, ACTN4, EGR2, PREPL, SLC9D1, SCN5A, DIS3L, DDO, CLDN9, RP2, CCT8, SNX15, HLA-DQA2, PSMB7, PSMF1, COL27A1, TEX14, CNGA2, ADCY6, OPRK1, HOXA5, SSTR1, HAP1, IL1B, SRGAP2C, BHLHE41, VDR, OAZ2, IL23R, HAMP, ADIPOQ, ANK3, TNFRSF4, VPS33B, MYOC, OR2AP1, CXCL12, RNMT, PTGS2, GFAP, TEX35, GDF5, CYP11B2, DCAKD, DTYMK, PLAUR, CCDC13, DCX, WIF1, CDK3, HDAC2, MID2, PTCD3, VTA1, PSMD5, IGL, CACNA1E, PSMB3, FOLR1, RPL23A, EIF4H, PRKCG, FOS, NAV3, LIG4, TMEM107, OXA1L, SULT2A1, WNT3A, RPL22, GLUD2, KCTD17, ERCC3, EGF, NABP2, SLC17A7, CDC6, SOX9, TGFBR3, GATA1, DOC2B, DNASE1, CRHR2, TNFRSF19, CALHM5, FLI1, ALOX15B, CSNK2A2, PDHB, MECP2, PANK2, FIGN, MAP3K14, PMAIP1, LPL, CALB1, SPARC, SLC25A6, BATF3, BMP4, RHEB, TINF2, INS, PAM, SORL1, MAP3K6, HMGB1, SGPP1, PPP5C, HTR1B, MUSK, LILRB1, KEAP1, MCM8, EIF5A2, C1QTNF1, SEMA3A, TERF2, BUB3, FYN, ADCYAP1, ITGA8, CRYL1, PAXIP1, SERPINB13, PDK2, TBXA2R, MED30, FBN1, SEC14L1, PPP3R1, ZNF468, CMPK2, CALD1, C2CD4C, ANK2, TMEM168, PTGS1, NR2E3, CLEC10A, CCND1, GCG, LCOR, KDM1A, RAP2C, CDH3, DVL2, RASAL1, BAIAP2, ITGA3, WIPF3, NECTIN1
Column: pone.0200003.s006.txt--Unnamed_321

Genes (519): COX20, KIF20B, MAOB, SRRM2, RAPGEF4, OR13C3, CDK5RAP3, PHIP, ARHGDIG, UNC13D, TRAPPC3, GTF2I, STXBP4, MED14, IGFBP1, MTOR, SYT16, ANXA1, AKT2, AMBRA1, SLC44A1, ESRRG, DLG1, H4C3, SCN7A, TBC1D4, TRIM24, AMIGO1, NTRK3, MIEF2, SFXN4, TRIM9, WAC, CAPN3, RNF34, TBX20, MTNR1B, CDKL2, H2BC3, SMC3, GLG1, WFDC8, NGF, GLT8D2, GNG7, GLRB, REP15, CEBPA, SOS1, UFL1, SPCS1, SPACA1, CREB3, EHD1, NME1, TRAF6, GLIS2, SLC12A2, TYROBP, SPOCK1, LAMP1, CCKAR, DKK1, CHMP4A, HSPA8, CSRP3, PSMB1, AKR1D1, ADCYAP1, PPP1CC, AMACR, MTSS1, SPHK1, BPNT2, NFKB2, NHERF1, IPO9, COX6A2, RAB4B, LEO1, POLR2K, AGER, FOXC1, PEX5, SVIL, F2RL3, NLRX1, KRT19, CPEB3, KLHL41, NEDD4, KCNH8, SLC17A4, ATP5MF, GABBR1, GSTP1, ZC3H12A, OR10G3, PSMD7, CLU, TLN2, CCDC85C, CHP2, NLRC5, ASIC1, CASP10, SMARCC2, ACTR3, ZNF273, PIK3R1, TMEM190, NLGN3, ASPA, SNX18, KDM1A, PDGFB, MRPS35, TMC6, XCR1, BMP7, RAF1, ADRA1A, FOXA2, PEX1, MAS1, ADCY1, RHOQ, SOX14, PPP1R9A, NUP155, NDUFA9, NASP, CHRD, OPRM1, DCC, G6PC1, JAK3, UBE2C, GADD45A, ABCC9, AMBN, FEZ1, RASGEF1A, HOXD3, PALM, IGF2BP1, ATP13A3, RNMT, CCL8, RIGI, SNED1, SDHC, IGBP1, CAV3, SLC35B4, ACOD1, CX3CL1, KCNA3, PPARG, CYP2E1, TUBB3, UNC13B, CATSPERE, EDN3, CBX3, PRPF40B, GPR183, ECE2, XKR6, ERBB2, IFNA16, IRS2, IRX4, SLC44A4, TREM1, CENPP, DSCAM, WNT3, NEK6, WNT5A, GABPA, HDAC1, HMGCS2, TMEM106B, FEZF2, OR2T12, SLC44A2, PSME4, IL24, ANO6, KBTBD6, GNG3, EIF2B4, TXNDC9, GDNF, ALS2, CMTM3, ANAPC1, MALT1, EIF4A2, NOTCH1, ATG2B, SMC1A, RPS29, ATG16L2, PYCARD, WDR1, PCYT1B, CTF1, GAK, EZR, RPS24, ENG, RGS14, GNA11, POLR2G, PARD3, GJA4, TNRC6C, HSD17B10, ABRAXAS1, AURKA, AQP9, DPYSL2, SSTR2, ZNF160, ASXL1, HDAC7, SOCS3, TNFSF10, EEF1A2, MAP1LC3C, IFNL2, LPAR3, TNFRSF4, XBP1, CDC25C, XRCC6, STX8, SLIRP, BMP1, OR51E2, C2CD4D, TSPO, MYBBP1A, APLP2, HTR3A, FURIN, VASH1, WDR36, STK11, PTGIR, DPY19L3, TP73, HMG20B, HSD17B7, NBL1, PIP4K2B, NRP1, ING4, RAP1B, MKKS, TBC1D30, TRIOBP, SPTBN5, KCNK9, CDC16, C1D, GFRA2, PIK3R3, RXFP2, PRMT1, BCL11A, UNC93B1, NKD2, MDH2, COQ2, ARC, PRKG1, TXNIP, TTC3, NRP2, WNT9B, ALKBH7, NPY, ACIN1, SRGAP2, A2M, ANGPT1, ZNF613, GNAS, MPHOSPH10, TLR6, KIR2DL4, CD9, HLA-G, PPARD, CXCR3, PHF12, ALX1, SRP9, APEH, COX8C, CYP8B1, CENPL, HIF1A, ALKBH1, PLXNB1, SLC6A9, PNPLA4, HEY1, SUFU, PERP, KRAS, SLC40A1, TWIST1, SAFB, PKN1, SNPH, PVALB, H3C11, PSMB3, RIPK1, EGR1, SERPINF2, CCDC40, RILPL2, WNT11, SCGN, RPLP2, ANP32B, DISC1, ORC4, PHB2, CREB1, TNIK, GDPD5, SLC27A1, MAPK9, TPSB2, TUBGCP4, ZNF658, CYFIP1, LZTS1, PINK1, MRGPRX2, LCK, RAB19, POLR3F, FMN2, PRICKLE1, FABP2, ACOX3, EPAS1, RAB27A, CYP4V2, ABCC2, PDX1, ATP2C1, NDUFA13, CHST2, CSNK2B, CERCAM, SPTAN1, CLN3, TBC1D3B, GPNMB, RAD1, SIRT5, XAF1, FEZ2, OSBP2, MAPK3, TBC1D1, CDC20, PROX1, FOXP1, H2AX, CDK2, MYH9, MDFI, PI4K2A, MRPS6, GUCA1A, DCTN4, IFNA14, UQCR10, XDH, NOC2L, NME8, ALOX15, SFRP2, CADM4, UBR2, TGFBR1, SLC38A4, IFNA17, MAPKAPK5, TWF2, DCN, KCNT2, SUPT3H, NRG1, MAJIN, SOX3, TMED7, ENTPD4, KIFC2, ADRB1, PSMF1, STX4, NEK10, SLC9A7, SPATA31A6, PSME3, ACVRL1, SLC1A3, HTRA1, ITGB4, STUB1, PGAP6, CENPI, VAMP3, S100A9, VPS13C, PER1, AQP6, DNMT1, CTSL, ILK, FZD2, CYB5R3, SCG2, MAP3K9, AKT1, OR1A1, CATSPER1, PSMA7, NOD2, GNA14, LRRK2, SLC26A7, SECISBP2L, UBP1, OR5L1, TGFB2, GTF2H1, CTSG, BRCA2, NAT8, CREB3L3, TEFM, ZFP36L1, TNFSF11, KCNA1, HCRTR2, C1R, CPA3, NUP37, DQX1, SEC23A, PDE4C, GPA33, SPSB2, NDUFS1, AFG3L2, SIRT1, CLK3, MAGEA2B, STX18, MRPL32, DDX25, SV2B, TIAM1, SRGAP2C, ATP5F1D, OR2T35, GJA10, TSNAXIP1, VAV2, ZNF385A, CASQ2, EIF3A, ACVR2B, CDC42EP5, TCIRG1, DMBX1, CD1B, TERB2, BEX3, CTSZ, ACTR5, SH3GL1, GBP4, KCNA2, NPM1, KDM5B, FBXW7, IL6R, PRKCD, DSG1, RHOA, DNAJC2, RNGTT, SULT4A1, ASPNAT, SERPINB12, GNG12, LMO4, VAV1, CALCRL, PARK7, SEC24A, THBS1, TNNC2, VPS11, HPN, ANK2, GLIPR1L1
Column: pone.0200003.s006.txt--Unnamed_322

Genes (512): MTM1, CHRNB4, SLC26A6, CHGA, S1PR2, AVP, ARPC4, BCKDHA, PTGFR, CNTN2, CACNB2, ANO6, STMN3, MAPK8IP2, RPL3, ARHGAP35, MGST1, SOX10, BCS1L, OPRD1, SPTB, GSTM3, SYT4, TUT1, RAB22A, KCNV1, SCARF1, EDEM3, CPEB2, FASTKD2, PTEN, ADK, YRDC, PPT1, KIF20B, NUP85, DRD3, SLC9B1, MPST, VIP, ATP2B3, NLGN2, SPIRE1, TMEM127, RET, LHCGR, TRPV2, MCF2L2, SLC5A8, PRAF2, ZBTB1, TNIP3, F7, CDX2, CD163L1, SYTL1, PSMA8, SLC7A2, TANC1, SEMA3A, SPINT1, SNRPE, MED1, L3MBTL2, SLC4A11, NPPC, FRK, ZNF727, TNFSF18, TGFB2, STRA6, GSN, HOXC4, CA2, HSPBP1, GJA1, TPX2, HBEGF, KIT, JDP2, OR10H2, GPC1, DMRTC2, GALNT5, CHAT, EDNRA, MAPK7, SYK, S1PR4, NNAT, PLA2G4A, HFE, DEK, LTA4H, ADIPOQ, CSN2, INO80, NOS2, PSEN1, SLC8A1, NIPAL3, CHD7, CDX1, RDH5, GLI1, MMD, ZNF385A, AADAC, KCNE2, TIA1, PLXNA4, NCK1, PIH1D1, KCNC1, NIPBL, BARHL2, SH3RF2, RELB, SELENOS, ANXA5, METAP2, USP17L2, ANGPT1, DNAI1, CCN1, STOML2, IL2, MAPT, ABCG1, CASP8AP2, SS18, RAB5A, EPHA8, PGK1, CDK1, B4GALT2, PTK2B, GDNF, POLR1G, ADORA2A, TNFAIP3, CD14, ARHGEF1, STC2, PPARG, EIF6, RPS25, FTSJ3, IFNA17, APP, SORBS1, G6PC1, PSMD8, MINK1, RGS19, APLF, UNG, TBX1, PNPLA6, NPFF, B4GALT3, COL6A1, TREM2, CRNKL1, AXL, UGT1A1, EN1, AACS, MAGEA2, NHERF1, CLIC4, LDLRAD4, SNX1, MYOC, TRPM2, DYNLL1, ETV1, POMC, SPTBN4, ERP44, SLC38A2, H4C14, NEUROD2, FARSB, OPRM1, SMARCE1, GNG10, ATP6V1E2, NXNL2, IP6K3, PTPN3, MARK4, DAB2IP, FASN, EPN1, COL7A1, SNRNP70, OR51A4, MKS1, MYLK2, RPS11, DOCK2, ZBTB33, CYBA, WNT4, PKIA, ECRG4, CENPE, MMP14, BMP7, ACOT2, SELENOI, HSPA1L, DDAH1, TSPYL2, ABHD5, OR7D2, TTL, OCRL, TBX5, SSTR3, SLC25A15, TAS2R19, RNF8, PSMC3, RAB15, FOXF2, INTU, RHOU, SLC44A1, TP63, TRPV4, SGSM2, PURA, KLF7, ATP6V0C, SYT9, PLEKHA7, OR13F1, KCNIP4, RERG, ZBTB16, CRK, TRPV1, PER2, ERCC1, GSK3B, MMP19, CHRNA1, ITGA1, TXNRD3, GNL3L, HELB, SLC29A2, NOX4, NOL3, ERCC6, TUBG1, GJB4, MAPK9, CUL4A, PKN2, DUSP11, INVS, RNPC3, PLAT, OR5W2, LGALS3, HERC6, EDN3, SACK1B, ATP8A2, KLHL22, IL21R, CAP2, TPD52L1, MRPL19, RAB27A, MYADM, BCAP31, CHD9, COL4A3, MLC1, PRICKLE1, IP6K1, CDK11B, FKBP4, RPS3, SERPINA5, ERBB3, CHMP1A, SLC26A9, NEK10, RBM25, GMCL2, SYNJ2, MIDEAS, CENPO, CYP51A1, PDE2A, IL1RAPL1, SMAD4, OR1D4, SLC12A4, SRSF10, BTLA, CXCR5, INSIG1, CHRNA5, CST9, CHEK2, SLC46A1, COX4I2, PAXIP1, RPS5, CENPC, ROBO1, PLPP3, CCL22, IL2RA, CAV1, CBARP, SHC3, CALR, CXADR, CAMK2B, FIP1L1, AAK1, LTC4S, VRK1, HDAC2, ITGB1BP2, PRKN, AKAP12, PTGES2, HLX, RFXANK, CTNNB1, CLEC4M, WWC1, YWHAZ, NOTCH1, PML, PSMC4, CER1, RNF38, IKBKB, TFAP2A, PSMC5, NDUFS6, SGIP1, HYAL2, CLCA1, PDE4B, GAB2, AKR1C2, SLC6A4, KCTD16, ODF2, HOXB7, PLK4, DLX6, EIF2AK4, PRKACA, CELSR1, DTX1, H3C11, SCN2B, IFT52, ZFYVE1, RENBP, AQP9, LIF, MAPK1, BDNF, MRPS21, LRRK2, EOGT, RAB43, ARHGEF2, MAP3K4, CDC25A, PIK3R6, PITX3, SNX3, CLCA4, MTHFR, TMCO6, PRPSAP1, ATG14, UBE2K, NGEF, EIF4A2, IKBKG, CNIH3, RIN1, BHLHA15, ITGB1BP1, POLR2J, WNT7A, TRPV5, NFATC2, ABCD2, SETMAR, GPAM, FGFR2, SPN, FOXA1, NPPA, SLC44A2, SYT17, OSR1, PROCR, ARF1, GSK3A, EDN1, ARL6, CACNB3, S100A9, PIBF1, RNASE2, ASAH1, RELA, EMSY, RFX2, ATP4B, MED30, NFE2L2, RGCC, PROC, FOXE1, UNC93B1, BCL2L1, ARTN, NOD2, ERCC2, BCLAF1, EPHB4, TNFRSF12A, CDK8, TGS1, GAS2, GDF10, OXA1L, MT3, C3, PAFAH1B1, AARSD1, TIMM13, PNISR, NUPR1, HOXB8, DNAAF1, LUC7L3, TXNL4A, VPS33A, GRPEL1, GJB2, EXOSC5, CALM2, FGB, SLC10A6, MAOB, MYH9, PLA2G10, BPNT2, KCNS3, DLG1, TBC1D15, CASP3, FFAR2, CDCA7, APOBEC3B, SEMA3F, DLC1, HOXB2, MLIP, GNAO1, RPL5, BAZ2A, RAB13, ANGEL2, BBS5, ACOD1, CDKN2AIP, RNF4, PLEK, STK39, RAD50, MYO1D, KLRC4-KLRK1, OR4C13, ALS2, CYC1, CDC42EP2, USP30, ELF5, NDUFB4, ARHGAP32, ZNF219, SMAD7, GPER1, MAT1A, RNASEL, FLOT2, VPS25, CENPP, E2F8, PADI2, OR52A1, RALGAPA2, ECM2
Column: pone.0200003.s006.txt--Unnamed_323

Genes (512): SUPT5H, RRM2B, SEMA5A, PHKA1, MPIG6B, IFNA21, ZFYVE9, EIF2S1, FOXP2, KLHL30, CD81, ANXA3, HPSE2, POLR3A, NRSN1, NOS1, SVIP, NPY5R, CNOT10, MAP2K2, MICALL2, DNER, RNF19A, LIF, BLOC1S2, EEF2, DNAJC2, HOXD13, CORO1A, ICAM5, LPAR1, RASGRP1, HOXD8, GRM5, CA1, ZNF473, RHOJ, ALX1, PSMB1, RAD51D, PALB2, MMP16, TRPM2, TERF1, PTPRN, CCKAR, RAPGEF3, LEF1, ENTPD2, SPTLC3, SNX21, PLAU, ATG4D, NFIL3, BAK1, NODAL, H1-4, DTX1, KCNB1, CAPG, BCL2L2, OR10H1, STK17A, NUP93, PNPLA1, MBL2, HAVCR2, SHH, NEUROD4, ACSL4, GUCY1B1, COA4, UBB, PTPRS, CCR2, PRKDC, PCCB, HEY1, PRKCE, ULK4, SYT10, CHRNB2, EXPH5, UNC5D, TNNT2, WNT7A, GPR4, LHX9, MFGE8, COX7B, SLC6A9, EIF4EBP1, CLN8, AP2S1, MAPK11, APLP1, EGFR, RPS26, PIK3CA, ANKRD23, TGFB1, TH, CHMP4C, MMD2, DUSP16, CCL4, IRAK1, SLC25A25, FXYD5, FCHO2, PLA2G4A, RAB5C, NUMA1, DISP3, MPV17, SMAD2, SOCS7, MPHOSPH10, SHC4, STS, ITPKA, PRELID1, KIF27, ADGRG2, LRP1, NEDD1, ZYX, RAB33B, THNSL1, GPAM, LRRC4C, LIMK1, CUL1, HOMEZ, CORO1C, PDE2A, CCNT1, DTYMK, RFC4, STAP1, BRCA2, TRAF2, OTUD7A, FLCN, GJA10, USP18, DNAJB6, LINGO3, ATM, NDUFB6, MAPK14, CAMP, RAD54B, NLRP3, TRIM27, UNC119, GNG11, GRB2, CYP27B1, SPINK8, H3C10, PDCD5, H3-4, KCNK2, BARHL1, HNRNPC, KLHL3, EPOR, SLC13A1, GRIK4, LAMTOR4, MAP2, PIK3CG, OR4C12, CRYGD, SEC61A1, DOCK2, PSEN1, PMEPA1, CASP8, PSMD9, PRAM1, MOGAT2, CDC5L, OR10A4, PITX1, TRAF6, DUOXA2, MCOLN1, SDHAF2, RPL27A, VAMP1, IREB2, UTS2R, HHEX, PELO, TMEM150A, SPEN, CSF2, NUBP1, BCR, MDM2, PDGFA, CEP57, SUGP2, UMODL1, PAX2, KLHL33, MEIG1, CAMSAP3, IQCF1, NPPC, UBR5, H1-8, MACROH2A1, TNF, STX7, MAPT, PI3, SLCO2B1, CLN3, SLC52A1, HNRNPF, DCTN3, ZNRF3, GTF2H2C_2, OPRL1, BHMT, TRA2B, PHF2, NTN1, TEX101, CREBBP, SEMA3F, NOP10, KCNQ2, ZSWIM8, SKA1, TBK1, STX3, ABCD3, MYO5B, NUFIP1, CKMT1A, RALB, GHRL, TLR1, RPLP0, OR52E6, OR1J2, LUZP4, CLN5, CBX5, CNPPD1, VPS13C, PLXNC1, PEMT, PAM, TP53INP1, TPK1, NOX4, FN1, DCP1B, RHOH, GPSM2, ASNS, REN, TNFRSF14, IGF2, NAA15, NPM1, MAP7D2, CDC25B, ADRM1, ESRRA, CD7, KCNJ10, TUBG1, EGF, IFT140, ATP8A2, OSTC, SLC39A13, CC2D2A, CDH11, FABP5, KDM6A, UBC, KLRK1, PDIA2, NOC2L, IL17RB, PDGFB, TEX11, MRPL57, OR1D5, ITPR3, KLHL21, SPP2, IFNL2, RASAL1, UBXN1, ID1, FOXP3, WNT11, PRKAA2, CHST7, DDX1, SERPINB3, CACNG8, ARHGEF28, EIF3C, PRSS22, VHL, PRKAR2A, SLC48A1, ANXA1, USP44, TFDP1, ADIPOQ, OR10T2, NLGN3, RASA2, RIMS2, NRP1, BCAN, APOBEC3F, CDKN2A, GAP43, HDAC6, CD160, CHEK1, SSTR4, RNF121, NOL7, IL5RA, NCS1, SYNGR2, SLC24A2, MAP4K4, ITK, DDX41, EPHA5, AHCTF1, GIT2, MED20, PROS1, PPM1A, HLA-DRB1, SEMA3A, MYH14, RPS6KA1, PADI2, TNFSF11, DOCK7, RAF1, DDIT3, APOE, PI4K2A, SPARC, TRIO, CD40, CCNB1, COL9A1, GPRC5B, NF2, HLA-DQB2, DENND4C, PTEN, CXCL11, S1PR1, PARK7, GMIP, GAPDH, ITPR2, ACTR3B, CCNK, SYTL2, SERPINA5, CALB1, P2RX3, AIFM1, GNG2, TRIB3, GNMT, GLI2, HIP1R, ZNF446, BCAS3, HLA-DRB3, WDFY3, HLA-A, OR5A2, SLC22A2, PSMB4, STARD13, GLRB, JMJD6, RETREG1, ISL1, CCR7, SLC11A2, H3-3B, VASP, GDF7, SMPD4, PSMD2, SLC35H1, CLCN2, CHRNE, ATP5MG, KCNH5, ALOX12B, EHMT2, SLC39A6, CCL2, HMOX1, RPS19, STRAP, CHRAC1, CD40LG, MIXL1, FZR1, PIK3C3, ATP6V0E2, BRK1, GCLC, EXT2, FGFR2, LARP1B, SDF2L1, NACA, EPS8, PDCD6IP, RAB20, TRAPPC3, CATSPERD, CLPS, GSK3B, PDE4D, KHDRBS3, WSB1, MYOG, EFNA1, MLH3, SEMA5B, PEX19, GATA6, QRSL1, DGKE, FARSB, TOR1AIP2, PLK4, FEZ1, PLCD1, SERINC5, TFAP4, PJA2, NHERF1, FBLIM1, FABP12, COX7A2L, LDLRAP1, KCNQ3, RPL18A, CPEB1, PICK1, NADK2, GBA2, OR51D1, CITED4, TNPO1, RPS6, CDK5, GAPDHS, CA4, MAGI2, CD207, TNFSF4, KIF4A, ZNF385A, IL2, CSNK2A2, RNF128, RELB, MME, RFXAP, AKT1, SRPK2, C4BPA, TBXAS1, KCNG4, TMEM127, PLA2G2F, PELI1, MAP7D3, RHOD, ACSBG2, FGF13, SIX4, INHBA, CENPU, PIN1, RCOR1, OIP5, SELENON, LIMS1, FGF2, MX1, ITGB5, SCIN, IL36B
Column: pone.0200003.s006.txt--Unnamed_324

Paper: PMC6049916 (part 86 of 145)
